Gene lists read by software from the paper's tables and supplementary files (Rummagene). Names were converted to human gene symbols, whatever the organism studied; row order is not kept.

Genes (81): ACOXL, AFF3, ANKRD55, ANXA3, ARAP1, ARID5B, ATG5, ATM, B3GNT2, BLK, C1QBP, CCR6, CD2, CD226, CD28, CD40, CD5, CD83, CDK2, CDK4, CDK6, CEP57, CLNK, COG6, CTLA4, CXCR5, EOMES, ETS1, ETV7, FCGR2A, FCGR2B, FCRL3, GATA3, GRHL2, GTF2I, HLA-DRB1, IFNGR2, IL20RB, IL2RA, IL2RB, IL6R, ILF3, IRAK1, IRF4, IRF5, IRF8, JAZF1, LBH, MACIR, MED1, NFKBIE, P2RY10, PADI2, PADI4, PLCL2, PPIL4, PRKCH, PRKCQ, PTPN2, PTPN22, PTPRC, RAD51B, RASGRP1, RCAN1, REL, RTKN2, SFTPD, SMIM20, SPRED2, STAT4, SYNGR1, TAGAP, TEC, TNFAIP3, TNFRSF9, TPD52, TXNDC11, TYK2, UBASH3A, WDFY4, ZNF438
Column: v1.xml-Table_1-GENES

Paper: PMC7047592
